Paper: PMC9473489 (part 3 of 3)
Source: Rummagene, which extracts columns of genes from supplementary tables. Genes are given as human symbols even where the study used another organism, and not in the table's order.

Column: CTM2-12-e990-s010.xlsx-five_UP_DEGs_list-Unnamed_4
Caption: oocyte‐DEG list, 47 and revealed a series of overlapping DEGs (Figure 5A, see Table **S9**)  Supporting Information  Click here for additional data file
Genes (448): RAB20, TMSB4X, PDCD6IP, UBR3, FHIP2A, SGPP1, LGALS3BP, TMT1A, KCTD9, PAN3, ORC2, ME2, DHPS, PPP1CB, CMTM7, APLP2, SMARCAD1, ENTPD1, SLC19A3, VWA8, QTMAN, IPO7, ARL5A, NOSTRIN, SLC1A4, MCM4, FLRT2, SLC15A4, SNX27, XPO1, ERGIC1, TENM3, FRY, WDR4, PRKCA, NARS1, SLC1A5, RPAP3, FBXO45, AHCYL1, RUNX2, RBFOX2, WWP1, MYH9, QKI, VASH2, MTMR9, TBC1D24, TXNRD1, SLC7A11, PRKAA2, SCAF11, SMARCC1, FGFR4, XBP1, KIAA0930, FUT1, TAF1D, SNX9, ARHGAP42, AMN1, ZNF480, PLXDC2, TTC39B, IL6R, IARS1, JCAD, IGF2BP2, PLEKHG7, TRIM33, LIMS1, NCOR1, PNPLA3, SCD5, TMEM131, ABCC4, CLDN3, MID1IP1, PPID, TARS1, UBE2E1, CCN5, KPNB1, SUN3, JARID2, MAGI3, DHX36, ZNF117, RASSF2, RAB17, FGF23, NAALAD2, SRSF1, DENND6A, TNRC6C, NRSN2, GFPT1, SYNJ2, LATS2, FBP1, USP14, BTF3L4, RCN2, PHGDH, EFHD1, RAB31, WASHC4, EPHA4, MIEF1, AZIN1, MRPL42, KIF16B, IL33R, AXIN2, GCM1, WNT3A, OSBPL3, ALCAM, NUFIP2, AMHR2, UNC5CL, LARS1, NFE2L2, UBA3, PRPS2, RC3H2, PARD6B, CHORDC1, RBMS1, PDGFRA, NR4A1, DOCK9, CEACAM6, CDC42EP1, SLC44A1, SP1, CTH, SLC22A1, PSMA1, LTV1, S100A13, VEZF1, CNNM4, COBL, NHSL1, NRBP2, ATP1B1, RHOB, SLC38A2, SNAP23, PRMT3, SMTN, SEC63, PLEKHB2, ATP2B1, TSPAN13, API5, RNMT, KPNA4, LYPLA1, HNRNPA0, PLD3, MKLN1, VPS26A, ACO1, WIPF3, NPEPPS, SLC6A6, LEFTY1, TBL1X, SGMS1, GAREM1, RTN4, GSPT1, TRA2A, PLOD2, DCAF8, MAU2, SV2C, KHDRBS1, EIF2S3, ZKSCAN1, PDIA5, CEPT1, SRSF6, FSCN1, XPOT, TBK1, CCDC43, PTMA, GRIK1, XPA, ATP2A2, CRIM1, SLC35D4, DDX55, FMNL2, SRRM1, RASAL2, ADSS2, ZMPSTE24, PGAM4, SERPINE1, MYD88, SEC22B, NCOA3, PPA2, HERPUD1, CCNY, ST6GALNAC3, PALMD, RCBTB1, PALLD, FAM120A, FAR1, SH3PXD2A, NCOA4, RUNX1, EPHX1, NDFIP1, SLC30A7, ZNF468, CSF2RA, SP2, ITPR2, SKIDA1, ACTR3, CHUK, HUS1, SPSB4, HNRNPK, RPIA, APOBEC3D, SPIC, MIER1, SLC19A2, PELI1, KDM2A, ACSL4, ZNRF3, SMG1, PTPRA, SUFU, TEAD2, NR6A1, PIM2, ATP11A, C4orf51, GLYR1, MTCH2, CD47, GRB10, FZD5, GCFC2, ZNF283, DLG1, ST13, LPP, SYNPO, RAD23B, AMER2, REEP5, SET, COL9A3, ANO6, PEX19, LPIN1, CXCL12, DARS1, PXDN, CBS, ZNF697, TDRKH, CYP11A1, PFAS, STK38L, GOLGA4, SREBF1, ULK1, KIF11, NUP50, DBT, ILK, GTPBP3, PSME1, PSAT1, ANK1, CAPZA2, DMTF1, ZFC3H1, PLTP, BCAR3, NFKB2, MYH10, HK2, WWC2, POU2F1, SGSH, USP28, PTGR1, DRC8, SLC18A2, ID3, EDIL3, CWC27, ZFP36L2, RBP1, CXCL5, ACLY, BCL9L, SINHCAF, PUM1, PMEPA1, ADCK1, ERP29, ZYG11A, DESI2, TRABD, ANKRD13C, ATP6V1A, PRKCI, N4BP2L2, SPRYD3, PICALM, SMARCA5, MAML3, NAPB, ZMYM3, TRAPPC1, HIBCH, FOXP1, ARFGEF2, ASNS, SUZ12, SFRP1, ARIH2, SS18L1, DLG5, DKK3, NAA15, SLC38A1, SP4, PGAM1, AARS1, FBXO11, RAB3GAP1, BMPR1A, TCF4, FOLR1, NCCRP1, CAPZA1, ARID3A, TMEM265, SMPDL3A, SH3BP2, CLIC4, IFITM10, MYCN, SLC44A3, CNOT7, NCOR2, KPNA3, KYAT3, EIF4EBP1, FBRSL1, DOCK1, CASK, CMIP, RNF41, CCNL2, ANO1, TEAD1, ELF1, UBL3, SAMD4B, TMEM245, PLAU, VAV2, MFAP3L, SLC9A6, PTBP3, FKBP9, MTREX, F3, PDCD4, MED1, STXBP4, FXYD4, EP400, ZNF320, SUCLA2, UBXN4, PTP4A2, TRPM7, IGF1, PLS3, CACNA1B, EIF4E, PBDC1, AHCYL2, CDS1, CARS1, USP15, PKM, NAV1, ARNT, GPC3, IDH1, CREBL2, SPIDR, SPSB1, FAM135A, JKAMP, PSPH, MAPK14, TES, SLC35E1, PSMD11, ASS1, L1CAM, RIMOC1, HIC2, DNM1L, SOWAHC, TMEM132A, SOX9, WDSUB1, GPD1L, PLPP3, TECPR1, RIN2, ANKRD10, EIF3A, CD276, AUH, ASAH1, CHST9, PPP1R15B, RPS6KA2, PPP2R5E, FOXL2, SOX4, DCLRE1C, ZDHHC6, SLC39A10, BMF, SETSIP, ZNF551

Column: CTM2-12-e990-s010.xlsx-five_UP_DEGs_list-Unnamed_7
Caption: oocyte‐DEG list, 47 and revealed a series of overlapping DEGs (Figure 5A, see Table **S9**)  Supporting Information  Click here for additional data file
Genes (36): IFITM1, NTSR1, NRG1, CLEC2B, BCL2A1, GNLY, GMFG, TMEM59, LY96, SDHAF3, FPR1, MS4A4A, AIF1, LGALS1, GZMH, FGFBP2, TYROBP, PLGRKT, PSENEN, CMTM2, MILR1, OLAH, HPGD, NANS, BUD31, NEDD8, NOP10, UBE2L6, GZMB, NDUFB3, ATP6V0E1, AQP9, CASP4, YIPF1, MS4A6A, CARD16

Column: CTM2-12-e990-s010.xlsx-five_UP_DEGs_list-Unnamed_8
Caption: oocyte‐DEG list, 47 and revealed a series of overlapping DEGs (Figure 5A, see Table **S9**)  Supporting Information  Click here for additional data file
Genes (16): ARLN, SLC47A1, CHMP2A, CD63, GSDMA, SLC66A2, GLB1L2, ANXA5, ADM, NUAK1, GALM, SERPINA1, MVB12A, LRPAP1, UPP1, TPST1

Column: CTM2-12-e990-s010.xlsx-five_UP_DEGs_list-Unnamed_9
Caption: oocyte‐DEG list, 47 and revealed a series of overlapping DEGs (Figure 5A, see Table **S9**)  Supporting Information  Click here for additional data file
Genes (14): TXN, AFAP1, TMEM184B, IFI16, HLA-C, CADM1, TRIB3, BCAT1, METRNL, PGS1, LY6E, SLC16A3, SPRED2, NCAM1

Column: CTM2-12-e990-s010.xlsx-five_UP_DEGs_list-Unnamed_10
Caption: oocyte‐DEG list, 47 and revealed a series of overlapping DEGs (Figure 5A, see Table **S9**)  Supporting Information  Click here for additional data file
Genes (49): RHOH, EVI2A, TCL1A, HLA-DRB1, ALKBH2, SDHD, TXNIP, NDUFA2, B2M, COXFA4, MRPL20, ZNF35, PPIA, SEC61G, ATP6V1F, MRPL14, UBXN10, PSMB1, EID3, RABAC1, MRPL13, CLEC10A, ABT1, TRPM4, SPCS1, PSMA3, CLEC4G, EDF1, COX8A, MYL12A, MRPL51, PARK7, APEX1, IMP3, PFDN2, SNRPC, PSMC3, LSM3, UROS, CRMP1, AKR1A1, CHLSN, SVBP, KLHL32, GSTK1, PPIE, MYL6, MGMT, ELP5

Column: CTM2-12-e990-s010.xlsx-five_UP_DEGs_list-Unnamed_11
Caption: oocyte‐DEG list, 47 and revealed a series of overlapping DEGs (Figure 5A, see Table **S9**)  Supporting Information  Click here for additional data file
Genes (20): SCFD2, IMMP2L, NAT1, ABRAXAS1, EIF3E, ALG5, ZNF420, GDI2, TGFBR3, SNX2, VDAC1, ZFAND1, HOPX, ACTR6, DBI, RSL24D1, RAD54B, EPRS1, CCT8, PPT1

Column: CTM2-12-e990-s010.xlsx-five_UP_DEGs_list-Unnamed_12
Caption: oocyte‐DEG list, 47 and revealed a series of overlapping DEGs (Figure 5A, see Table **S9**)  Supporting Information  Click here for additional data file
Genes (35): SNAPC3, GTF2I, GIPC1, INHBA, COL4A2, PLCD3, PIP4P2, TNFRSF1A, DDX17, ZFP36L1, HEG1, LGALS9, HMGA2, RALGAPA2, BCL9, SLC4A5, CSRNP3, CDK6, EGLN3, SCARB1, DHCR24, RHPN2, TPST2, IGFBP7, LBH, ANKRD1, CBLB, MTHFD2, PDLIM5, DENND1C, VAT1, BICD1, AKNA, TNC, CLU

Column: CTM2-12-e990-s019.xlsx-Sheet2-Unnamed_7
Caption: patterns for 91 intergenerationally correlated DMRs detected in the data (Figure 4D and Table **S8**)  Supporting Information  Click here for additional data file
Genes (68): CCDC6, PTK2, PFDN4, PTPRD, TPMT, CELSR1, TNFRSF9, TAFA5, NCF2, PDZD2, OLFM1, STUM, NRBP2, CENPA, TTC3, RNF144A, FAAP24, TMEM184C, PLA2G4C, NKX1-1, SPMAP2L, SEMA3C, SDK2, DOCK9, LMX1B, PPP1R12B, COL5A1, PCSK6, TAF1L, MMD, GOLGA6L4, LHX6, ITGB3, USP36, VAT1L, FBXW10B, EPHA2, TMPRSS4, GNA11, CPN2, HAAO, CHD5, ODF1, PRKN, ZMYND15, MYL5, EEF1AKMT2, SLCO3A1, LZTR1, MED16, PEX14, EIPR1, FAM53A, SYNE1, PTPRG, RFPL3, VIPR2, TBC1D3B, PKIB, LRRC15, GLI3, KIF5B, FNBP4, MAP3K10, ADARB2, PTGDR, CYB5D1, SLCO4A1

Column: CTM2-12-e990-s016.xlsx-maternal_DEGs-Supplementary_Table_S3_The_list_of_AMA_related_DEGs_for_maternal_RNA-seq_samples
Caption: (44.4%), n = 206; hypo DMRs (55.6%), n = 258) (Figure 1F and Figure **S3**)  Supporting Information  Click here for additional data file
Genes (641): BCL2L15, S100Z, LGALS1, CTSG, B3GNT7, FAM153A, S1PR4, BLOC1S1, A2M, NCAM1, NUF2, MROH6, TNFSF10, MBLAC2, ANXA5, PRKCG, FTH1, FADS2, PLK1, OLAH, AQP9, TRIP13, ADGRG1, MCEMP1, INHBE, GRN, OPLAH, CAMK4, ITGA9, RGS9, CST7, PGAP1, TMEM191B, RHOV, RCAN3, NPIPB11, BATF, PPM1N, LRP6, CD55, GALNT14, SLC12A1, POR, ELANE, SEMA3B, KIFC3, NT5E, HLX, ATOX1, GPRC5B, ZNF470, WNT4, GYG1, H2AC21, TMTC1, RHBDD2, NPIPB4, MS4A4A, ZNF415, EML5, TBC1D4, LTF, MUC20, IFIT1, HOXC4, LMTK1, PTPRF, GZMH, ALOX5AP, FGFR2, MAP2, ITGA6, EPHA4, ERG, GADD45B, S100A11, MILR1, ADGRA2, SV2A, SHISA5, LRG1, MYB, FRMD4B, SPDYE6, ACSL6, ANLN, LY96, PDCD1LG2, TOGARAM2, LCN2, ANGPT1, MYBPC2, PSENEN, FOXM1, SHANK3, TMEM272, GALM, CEBPE, NPHP3, CACNA1E, HBG2, PLB1, PLEKHG6, YIPF1, PRR22, CD63, SERPINB1, ZGRF1, GNLY, CASP4, MS4A6A, ZNF438, BTNL3, CLEC4C, PATJ, MCM2, MYO10, FAM184A, DEFA3, ARL6, NECAB2, CABP5, SLC28A3, PRSS23, MICALL2, BORCS8, MYEF2, TXN, CDH2, CADM4, GPR153, DENND2C, ARL17A, MAP2K6, GPNMB, PTK7, SPRED2, NFXL1, ZNF80, E2F8, UBE2L6, ALDH5A1, PLS1, MCF2L, PDGFB, PHC2, SLC16A3, SPI1, TOP2A, CLDN11, TYROBP, CD177, ADAMTS6, P2RX6, PLXNA4, SCD, NBPF8, TNXB, ZNF550, HSPG2, B3GAT1, NECAB1, OSGIN1, RNF112, IFI35, NPIPA1, CRISP3, UPP1, ARHGEF35, NRG1, SYDE2, CFAP44, PLA2G7, CD200R1, CEP72, JAKMIP1, IFI16, ABHD17C, ZNF835, SLC35E2B, RAB24, SRA1, ZNF749, AGPAT4, TMEM184B, FBXW8, CDK1, RHOG, ANKRD61, SH2B2, GCNT4, CLIC1, NAPRT, PROM1, ROBO1, SERPING1, ANGPTL6, MAST4, BEAN1, COL18A1, CEACAM8, DYNLT5, GSDMA, ABCD2, MSLN, SYTL3, SLC66A2, NAV2, IL10RB, CMKLR1, CARMIL3, DRAP1, DEPDC1, RBM24, IRF7, PRLR, CES1, BCAT1, MPL, GP5, URB1, ASCL5, CA2, PROK2, FNDC8, PIMREG, ICA1, TARP, IFITM1, DSP, AIF1, IQGAP3, DNAH10, PLCL1, DSEL, PLXND1, ISG20, SECTM1, KRT5, SLC67A2, RPH3A, CMTM2, HPCAL4, CDK5RAP2, KIR2DL4, LRPAP1, FCGR2C, ST3GAL4, PMF1, NOG, GPR157, S100B, CLEC2B, ENKD1, GTSE1, CAPN3, LPO, RAB44, FUT7, COLGALT2, RGCC, CDYL2, FZD6, BUB1, CRTAM, MEX3B, ORC1, HES1, IRS1, MBOAT7, SIPA1L2, AFAP1, ZMAT4, TNFAIP8L2-SCNM1, FBLN2, DEPDC1B, OAS1, IL18RAP, GNG5, OLR1, SLC4A10, GLIPR2, ARID5A, ATP6V0E1, CEACAM6, RP1L1, NELL2, TMEM273, ARLN, ZNF471, CHRNB2, DOC2B, CYP2B6, FTL, METRNL, ADM2, CACNA1H, LAMB3, DAB2IP, OR2B6, AFDN, ZNF567, ZNF714, NCAPG2, RASGRF2, MDGA1, GALK1, KAZALD1, LMNB1, SDHAF3, CCDC159, TCN2, FAM171A1, AP3B2, FCGR1A, EVPL, NFE2, SLC47A1, LRATD2, ZNF684, CORIN, ITPKC, VENTX, NUAK1, FCN1, PMFBP1, USP44, FLOT2, ZNF229, HJURP, RAVER2, TK2, CHMP2A, CADM1, BCL2A1, METTL9, RDH10, PGS1, CCDC152, TNFRSF18, NOD2, BUD31, VPS9D1, C1orf21, ACSBG2, KIR3DL2, PRF1, PHOSPHO2, SLC26A8, SPMIP6, CCR1, SIGLEC5, VWA3B, LRRN3, UBE2F, CXCR2, QPCT, LYRM1, EPS8, TECTA, SH2D2A, NUP210L, BLK, PEX11G, PLEKHH2, FBXL22, SMARCD3, AZU1, WDR76, TARBP1, TLCD4, NPAS2, KIF2C, MS4A3, NDUFC2, ZYX, MACROD2, IFITM2, S100A9, EXOC3L1, CYSTM1, DHRS12, OOSP1, CNIH4, RIC3, ANTXRL, RAB36, KNL1, MKI67, PRSS36, TWIST2, SLC2A14, EGR1, ZC3H12C, CAVIN1, TIPIN, ARFGEF3, SLC14A1, CD24, DDX11, IL1RN, ETS2, IFI6, AIM2, DRC11, FOSB, DOCK3, KREMEN1, MSRB1, CEP41, ASIC1, TMEM120A, CERCAM, LRRC37A, ERVH48-1, TMOD2, ZNF497, MMP8, ANKRD36, IGFBP2, EXOSC4, PTX3, PLPPR2, TBKBP1, TLR5, MAPK15, ZNF793, FGD4, FAM90A1, NSUN7, CPLX2, HLA-G, IFITM3, CNTNAP1, SERPINA1, USP53, CLEC4E, DZIP3, ZMAT5, FERMT1, ADGRG3, TRIB3, VWA5A, ZNF551, MED12L, RNASE4, RPS6KL1, GLB1L2, OASL, TTK, AURKAIP1, MT2A, TMEM52B, HPGD, RPS6KA2, PXDN, IKZF2, NTN4, ARL10, EDAR, LILRB3, SEMA6B, ADAM23, LGI2, ITPKA, NUCB1, HS3ST3A1, NCF4, C8orf76, TOM1, ZNF677, AQP1, IL20RB, IFIT3, IGSF9B, HTRA3, SELPLG, PROC, SPON2, ISG15, MYCBPAP, MPO, TEC, HTR2B, RNF166, FCGR3B, CEP70, ZBP1, UGT2A3, PRRT4, FBN1, OAZ1, TBC1D32, MMP1, CHSY1, ALPL, INSL3, LRRC43, PTPRK, GSTM2, THNSL1, CCDC71L, LY6E, LEF1, TPST1, S100A12, RAP1GAP, FUT4, ITGA7, CD163, GBGT1, SDK1, SQOR, COX6B2, LMO7, SPACA6, TMEM220, ETV5, PPP1R14A, CD28, HS3ST3B1, GMFG, SCRG1, NIPAL1, MLNR, HLA-C, CDCA7L, SAMSN1, DHRS13, CARD16, CD300LD, ADM, BST2, HOXC5, MX2, CD248, ASPRV1, MVB12A, SKA1, DDAH2, ZNF431, CTSB, NRCAM, GRINA, ZNF681, MKNK1, AXIN2, CENPF, RAD51AP1, IL1R2, ABHD11, ZNF528, INHBB, CXCR1, SOCS3, GZMB, COL17A1, KIR2DS4, BPI, MRTFB, HFE, BASP1, NDUFB3, DNAJC6, SMC2, WWC1, TUSC3, APBB2, ACVRL1, C3AR1, FCER1G, PLGRKT, SVIP, PIWIL4, PPDPF, MMP17, POLE2, RNF217, UBALD2, FGFBP2, S100A6, TCN1, VSTM1, NEDD8, CTDP1, SAP30, NCAPG, FBLN5, ADGRG6, HERC5, NPTXR, RCAN2, KCNE1, MARCO, H1-0, TNFSF13B, ME3, ATP1B1, TNFAIP6, NBEA, JPT1, INPP4B, NSG1, RBM11, TPX2, MXD3, DLK2, ROPN1L, DCHS1, NECTIN2, NTSR1, OBSCN, PRSS57, FLOT1, HYAL3, USP10, NANS, C1orf162, DNASE1L3, SH3RF1, TMIGD3, TMEM59, PRICKLE2, TMOD1, GABARAP, FPR1, C2, C1QC, NSG2, LGSN, RSAD2, CLIC6, TXLNB, IGFLR1, NOP10, SLC9A5, ANKAR, CYP2J2, MPZ, NRXN1, SHD

Column: CTM2-12-e990-s009.xlsx-paternal_AMA_related_DMRs-Unnamed_10
Caption: in SINEs (37.4%–43.4%), LTRs (11.4%–19.9%), LINEs (10.7%–16.1%), as well as CpG islands (4.7%–7.8%) (Figure **S4**)  Supporting Information  Click here for additional data file
Genes (298): PRKCI, NFKBIA, FSTL5, MCOLN1, MPP7, TMEM232, SMPDL3A, UBAC1, CHST15, RFPL3, TRABD2A, FIGN, GGACT, RASD1, DOCK10, SLC19A1, GNG10, RASGRF1, NT5C3B, IL10RB, MIPEP, MOAP1, F13A1, TMPRSS7, PI4K2B, LMX1B, ZSWIM4, GSTM5, CDH6, SLC37A1, URGCP, SHROOM1, ANKRD9, MMD, PROM1, CMYA5, DCDC1, AZGP1, LRFN2, SLC1A7, PLXNA1, TTYH3, ADCY10, VGLL2, SPOCK1, ARHGEF10L, MOB2, CASKIN2, SHC2, DOCK1, PPP1R12B, MAST1, POU1F1, NECTIN1, PCP4, UTRN, POP1, GLI2, VIPR2, EEPD1, PGBD4, ADAMTS3, ORAI2, CHD6, P2RX4, KRT27, PGM2, PGBD5, RFX1, STARD4, PCSK6, PTPRG, GPIHBP1, SFT2D3, EEIG1, DUSP8, CACNA1C, TRIM23, ZNG1B, WTIP, FBXW10B, COG6, PKDCC, ST6GAL1, FBXW10, RUNX1, MTMR12, SLC28A3, CACUL1, GAL3ST1, PEX14, PTPRS, RTTN, ABHD2, SNN, FBN3, ITPK1, C19orf12, ELP3, TTC21A, MDGA2, MROH5, ZNF99, DENND3, RAP2A, USP44, MAMDC2, RMI2, ZMYND15, NUDT12, MMP17, XYLT1, LATS1, SMAD3, TELO2, LCN6, H3-5, APBA2, PALM2AKAP2, SNX6, PLK1, EDIL3, KIAA1671, GLRX3, IYD, ALDH1L2, KCNG3, NOTCH4, PBX3, DYNC1I1, CLIP2, ADARB2, PTPRH, TEC, KRTAP19-8, TPMT, CDK20, PDCD1, TOP1, TIMM21, CCND1, ZFHX3, DIDO1, CCDC196, CNPY1, ATF7IP, NRBP2, FHIP2A, NUPR2, TSHZ2, GSE1, UQCRFS1, CLEC18B, IL3, RGS12, SFTPA1, MAP1LC3B2, FOXP1, VAT1L, HABP2, RGMA, RAB17, RWDD4, CDC42BPA, NFATC1, TMPRSS2, SMURF1, USP16, TUT4, DYSF, VAV2, BARX2, RBM43, SSUH2, DIO2, LRRC43, LAMA1, MB, LRRC4C, KCNJ18, TSC22D2, IQSEC1, MUC4, JARID2, RAI1, ITPKB, ENOSF1, MAD1L1, ANO6, MRPS35, CYP24A1, ENPEP, DNAAF3, PRRT1B, PLCH2, RBFOX3, CDIN1, MPHOSPH6, UBXN8, TGIF1, NPIPB15, OR11H6, MYT1, TSPAN9, CERS3, PLG, FAM90A1, ADTRP, GABRG3, RPL37A, KCNIP1, SLC25A47, SAMHD1, ZNF536, PTPRT, ZNF738, KLF6, DNAH5, RYR2, URI1, CAMK1D, ZBTB10, ALK, ERBB4, CPSF4L, IFNAR2, KCNIP4, ZC3H3, RAMP1, ERICH1, AGGF1, DYRK1A, LAIR2, SIPA1L3, ATP2C2, FGD3, MYOF, RAP1GAP2, NBPF12, ST3GAL3, POU3F2, STT3B, ADAM8, RALGAPA2, GRK1, KCNQ1, RPH3AL, SLC47A1, SDK2, ATP6V1C1, KCNQ3, LRFN5, FHIT, GPR55, CEP89, FAM107B, ITPRID1, AK5, OSBPL10, ZXDC, OPCML, EIF2AK4, MAPKAP1, GLT6D1, METTL16, ATP9A, FAR2, VRK2, ARSG, LY6H, SMARCC1, RASEF, TRAPPC9, RAPGEF5, LNX1, CATIP, STK10, ANAPC4, CANX, SAMD5, RIMBP2, GAK, HOOK2, CPNE8, RREB1, PRDX1, PRKN, CATSPER1, PTPN20, RANBP17, REG1A, LRP8, RALGPS1, NTSR1, CHGA, SPEG, FARP1, RBMS3

Column: CTM2-12-e990-s009.xlsx-paternal_AMA_related_DMRs-Unnamed_11
Caption: in SINEs (37.4%–43.4%), LTRs (11.4%–19.9%), LINEs (10.7%–16.1%), as well as CpG islands (4.7%–7.8%) (Figure **S4**)  Supporting Information  Click here for additional data file
Genes (300): CDK20, RFX1, PCP4, APBA2, TMEM232, REG1A, CHD6, POU3F2, PROM1, PPP1R12B, TSPAN9, ITPRID1, LRP8, ORAI2, TPMT, NUDT12, KCNQ3, TUT4, GRK1, LRRC4C, CLEC18B, ADCY10, METTL16, DYSF, LAMA1, NPIPB15, RGS12, PRRT1B, XYLT1, MMP17, SDK2, URGCP, RAP1GAP2, NTSR1, MB, SMARCC1, SAMHD1, DIDO1, LRFN2, RTTN, CACNA1C, CHGA, FBXW10, POP1, RAB17, KLF6, ARSG, RASGRF1, MPHOSPH6, DENND3, CACUL1, SSUH2, STK10, C19orf12, CPNE8, ST6GAL1, MYOF, SLC37A1, PTPRS, FOXP1, AZGP1, P2RX4, MAPKAP1, ITPK1, SMPDL3A, TOP1, CDH6, SNN, RPH3AL, KCNJ18, EEIG1, RBMS3, NOTCH4, TTC21A, KCNG3, RAMP1, TIMM21, DOCK10, FBN3, ZNG1B, SMURF1, GPR75-ASB3, AGGF1, PBX3, USP16, SLC25A47, RBFOX3, PRKCI, KCNIP4, SIPA1L3, FHIP2A, RALGAPA2, LMX1B, RFPL3, CDIN1, ABHD2, MMD, MUC4, ITPKB, FIGN, GLT6D1, TGIF1, WTIP, CYP24A1, PGM2, ST3GAL3, ADAM8, EDIL3, STT3B, OPCML, CLIP2, KRTAP19-8, JARID2, DYNC1I1, PDCD1, NECTIN1, ZNF738, LY6H, NFKBIA, BARX2, TRIM23, PRDX1, NBPF12, MDGA2, ANAPC4, NT5C3B, DIO2, GNG10, GPIHBP1, UQCRFS1, ZXDC, VSIG10L2, DNAAF3, COG6, POU1F1, ADAMTS3, PTPN20, DYRK1A, SLC19A1, AK5, DCDC1, VAT1L, CEP89, RANBP17, SHC2, ADTRP, SLC47A1, URI1, PRKN, UTRN, MIPEP, FSTL5, DNAH5, RPL37A, RGMA, GAL3ST1, DOCK1, RAI1, EIF2AK4, RWDD4, ZNF536, MCOLN1, UBAC1, TSC22D2, IQSEC1, ATP6V1C1, CPSF4L, RAP2A, TMPRSS7, FGD3, CDC42BPA, PALM2AKAP2, LAIR2, ELP3, MROH5, SMAD3, TEC, RYR2, GGACT, CATIP, LNX1, ATF7IP, F13A1, ENPEP, LRFN5, RIMBP2, IFNAR2, CERS3, TELO2, ZFHX3, DUSP8, FAR2, TSHZ2, SFTPA1, LRRC43, ZC3H3, OR11H6, STARD4, CATSPER1, PGBD5, SNX6, SFT2D3, RALGPS1, ANO6, PTPRH, TRABD2A, SPOCK1, MPP7, H3-5, ZSWIM4, SAMD5, PTPRG, NRBP2, PLCH2, IL3, SPEG, OSBPL10, MYT1, ATP9A, UBXN8, MAD1L1, PCSK6, FBXW10B, LCN6, ZBTB10, NUPR2, PEX14, ALDH1L2, GPR55, KCNIP1, ENOSF1, CNPY1, FARP1, GAK, GSE1, NFATC1, KRT27, MOAP1, KIAA1671, USP44, RBM43, IL10RB, VIPR2, RASD1, CANX, ERBB4, MTMR12, TMPRSS2, SLC1A7, VAV2, PKDCC, ALK, RUNX1, GLRX3, ERICH1, RMI2, ARHGEF10L, VGLL2, LATS1, TRAPPC9, FHIT, CMYA5, ANKRD9, GABRG3, MAP1LC3B2, ZNF99, KCNQ1, ADARB2, PGBD4, SHROOM1, MRPS35, HOOK2, CHST15, PLG, CCND1, GSTM5, SLC28A3, MAMDC2, CCDC196, PTPRT, RREB1, MOB2, ZMYND15, CAMK1D, MAST1, HABP2, PLXNA1, RAPGEF5, RASEF, CASKIN2, EEPD1, ATP2C2, FAM107B, PLK1, FAM90A1, TTYH3, VRK2, PI4K2B, GLI2, IYD

Column: CTM2-12-e990-s009.xlsx-maternal_AMA_related_DMRs-Unnamed_10
Caption: in SINEs (37.4%–43.4%), LTRs (11.4%–19.9%), LINEs (10.7%–16.1%), as well as CpG islands (4.7%–7.8%) (Figure **S4**)  Supporting Information  Click here for additional data file
Genes (347): ARHGEF18, SEMA4C, P2RX4, TENM4, KIF13A, ARHGAP8, LYPD6, TRABD, GAL3ST1, PALD1, GNA11, TFAP2C, FAM184B, MAG, CPN2, PTPRD, RPL26L1, RPS6KA5, FAM178B, CHST3, CHGA, PLXDC2, CKAP4, NAV2, ZNF596, ENOSF1, RASD1, SHISA9, IPO8, FAM120A, IPO11, CDH8, MIA2, CHD5, LY6G5C, ARHGEF3, FNDC1, ACSF3, AGPAT4, SUMO4, BCL6B, ADRA1D, INS-IGF2, RAB11FIP3, SPNS3, MAGI2, RACGAP1, ZNF362, SRRM5, COG3, SYNE1, KRT28, DCSTAMP, TMEM121, NMT2, PRSS22, LZTR1, NSG2, CFDP1, AGAP1, RAMP1, CD82, DLGAP2, IRGM, ELP1, FAM90A26, ZNF696, ALDH1A3, OGFOD3, SERBP1, PNPT1, IGF1R, DHRS3, KLHL31, DOCK9, LMX1A, ZFP37, SMG8, GOLGA5, CDRT4, PRDM1, NEBL, NDUFC2-KCTD14, LRRC15, TTC7A, SMAD1, COX4I1, SLC23A2, GLRX3, GALNT18, RPL23, DNAAF11, GALNT2, GSE1, WBP1L, SACS, TRMT9B, DYNC2H1, TTLL8, NKX1-1, ATRNL1, FAM120B, EDARADD, CHST15, MTMR12, SMIM19, RCOR2, SNAP23, TAFA5, SLC6A9, UGT2A3, KCNU1, FBXO21, STEAP2, UGT2B7, GINS4, OPN4, NOTCH3, SPSB1, ZNF398, TSC22D2, GFPT2, CDC42BPA, ZZZ3, STX2, PCSK6, KCNK9, YWHAZ, TMEM255B, PSAT1, C20orf96, MYOF, CCKBR, MMD, CELSR1, MUC4, IL2, CCND1, DMTN, C18orf54, FSIP1, LMX1B, PCARE, NSUN4, RTN4R, SHISA6, SIX4, ADAM8, RBFOX3, TRIM23, IQGAP2, ICOS, SMARCAL1, POM121L12, IL20RB, ST6GALNAC1, LAMC1, COL22A1, LRRC8D, DIS3L2, ATP6V0A4, LRRC8A, GFRA1, LY6H, TCERG1L, USP12, ANTXRL, FNBP4, MAPKAP1, TBCA, ADAMTS17, TUFT1, AP3M2, MPP7, HIVEP3, LHX6, CAMK1D, WAPL, CYB5D1, NPIPB15, KDM4C, KIAA0930, SHISAL1, SLC26A5, SCAP, HNRNPM, SAMHD1, C16orf96, AK4, STUM, TNFRSF9, PRRT1B, GRAMD4, EIF2AK4, NADSYN1, NRG3, GLI2, CD8B2, STIM1, IQSEC1, TPMT, DSCAML1, SPTLC2, PLCG1, THBS4, IL2RA, RBMS3, CDK20, RIOK3, IFNAR2, DNAH5, ADARB2, PALM2AKAP2, CHTOP, TRPV1, KCNQ1, SULF1, CNNM2, LHFPL7, LIN54, PIGH, SLC19A1, ZNF229, SLC6A11, ZNF765, PDS5B, BRSK2, ITPRID1, ALOXE3, TMEM108, CSTB, FOXN3, CD177, NAA25, FREM1, OR7C2, TAS1R2, C13orf46, CR1, AGT, FUT5, SDK1, PCP4L1, CITED4, OR10G3, TANGO2, KRT85, LDLRAD4, ETV4, ACTL8, RAB11FIP4, HOOK2, CYP4A22, RFPL3, TSPAN9, TMEM242, PDXK, FBXO16, BEGAIN, NEUROD6, CLIP2, PPP1R14C, CENPT, CDH15, PHACTR3, OR7D4, GAPVD1, DCDC2C, ADAMTS7, UTRN, CDC16, PDZD2, COBL, GOLGA8M, ZFAND5, KCNB2, PHYKPL, HPCAL1, SPOCK1, SHANK2, GAB4, GABRA6, RERG, TET1, SYK, LOC124906010, PRR22, ADCK1, LRRFIP1, USP16, DAPK1, LGALS8, TIAM2, SLC4A8, CMPK1, DPF3, ENPP6, KPNA7, TAF1L, KATNA1, ATP9A, EHMT1, COL5A1, RWDD2B, CAMK4, PLOD3, TOX2, SLC27A1, PIEZO2, KCNAB2, ADCY9, FSTL5, PRR20E, ADAMTSL1, SRR, RBM26, YBEY, TTC7B, SLC28A3, GOT2, FAT1, MRPL15, LRRC30, ASRGL1, RASA3, ETS2, SUFU, GRAMD1B, MECOM, DOCK8, HDAC4, SOCS2, CHD6, PTPRT, ZNF500, SEPTIN9, TUT4, TRIO, PLD5, OPRM1, CWH43, RGS17, ZNF726, APBA2, DDC, EML2, LRMDA

Column: CTM2-12-e990-s009.xlsx-maternal_AMA_related_DMRs-Unnamed_11
Caption: in SINEs (37.4%–43.4%), LTRs (11.4%–19.9%), LINEs (10.7%–16.1%), as well as CpG islands (4.7%–7.8%) (Figure **S4**)  Supporting Information  Click here for additional data file
Genes (345): TET1, KRT28, KCNQ1, FUT5, SLC19A1, GNA11, ADCY9, KCNU1, SHANK2, ATP6V0A4, SAMHD1, RAMP1, SACS, SLC26A5, ATP9A, LHFPL7, ZNF696, GINS4, GSE1, SEMA4C, SLC23A2, PRR22, RPL26L1, COBL, PTPRT, RGS17, ZNF596, IL2, SLC28A3, RWDD2B, TRABD, TMEM121, HOOK2, ENPP6, LZTR1, PLD5, PRR20E, NPIPB15, SMG8, OGFOD3, PLXDC2, HIVEP3, ACSF3, TAF1L, TAFA5, ITPRID1, LRRC8A, RCOR2, LRRC8D, TNFRSF9, RFPL3, GLI2, KIF13A, SHISA9, SOCS2, ATRNL1, DHRS3, KRT85, TRIO, SCAP, TCERG1L, OR7D4, LMX1B, ZNF229, DIS3L2, TENM4, DCDC2C, ASRGL1, SULF1, TRMT9B, TUFT1, MECOM, CCKBR, RBFOX3, SLC27A1, OR10G3, BCL6B, FAM120B, TANGO2, ANTXRL, CYP4A22, NADSYN1, LY6G5C, ICOS, NSG2, C18orf54, GRAMD4, GALNT18, CD8B2, KCNAB2, CDK20, FBXO16, PNPT1, CMPK1, GFRA1, RASD1, PLCG1, NSUN4, COX4I1, SHISA6, IGF1R, CDC16, ZFP37, PCSK6, BRSK2, MIA2, AP3M2, MAPKAP1, MRPL15, ETV4, NDUFC2-KCTD14, OPRM1, PHACTR3, IFNAR2, EDARADD, DAPK1, PRSS22, CLIP2, THBS4, NAA25, ZNF398, DLGAP2, PCARE, DYNC2H1, SPTLC2, PLOD3, FBXO21, COL5A1, PTPRD, ZNF362, RACGAP1, FNDC1, PIGH, CAMK1D, SRR, C20orf96, PDS5B, FSIP1, SLC6A11, GAB4, ZNF765, SYNE1, PIEZO2, IL20RB, PRRT1B, UGT2A3, LYPD6, AGAP1, CWH43, EHMT1, ADAM8, LHX6, SUFU, IRGM, ACTL8, MTMR12, GOT2, KCNK9, SPOCK1, HDAC4, SIX4, CHD5, PALM2AKAP2, APBA2, HNRNPM, GOLGA5, NOTCH3, ALOXE3, ST6GALNAC1, MPP7, MAG, TUT4, PHYKPL, USP12, FAM120A, CPN2, DDC, KDM4C, SUMO4, LY6H, PPP1R14C, CD82, SRRM5, WBP1L, HPCAL1, GABRA6, SPSB1, CHTOP, C16orf96, DSCAML1, SERBP1, GALNT2, CNNM2, YBEY, TMEM108, LGALS8, TTC7A, CAMK4, CHST15, DMTN, PALD1, CITED4, LDLRAD4, IPO8, FREM1, CFDP1, NMT2, ADAMTS17, FAM178B, CSTB, POM121L12, ENOSF1, UGT2B7, CR1, LAMC1, TAS1R2, FNBP4, AGPAT4, EML2, COL22A1, UTRN, PRDM1, SLC4A8, MUC4, TTC7B, OPN4, FOXN3, ADCK1, RTN4R, TOX2, AK4, ADAMTSL1, SDK1, RIOK3, GOLGA8M, RASA3, CHD6, C13orf46, KLHL31, RBMS3, SMIM19, ADARB2, CELSR1, DNAAF11, TIAM2, GRAMD1B, EIF2AK4, CENPT, TTLL8, IQGAP2, LRRFIP1, RAB11FIP4, GAPVD1, IQSEC1, ZFAND5, NRG3, CDRT4, RPS6KA5, KATNA1, YWHAZ, TSPAN9, ETS2, CD177, FAM184B, GFPT2, DOCK9, NEBL, SYK, COG3, SHISAL1, STX2, RAB11FIP3, ZZZ3, LRRC15, ALDH1A3, PCP4L1, ZNF726, RERG, SPNS3, ADAMTS7, TBCA, KIAA0930, CDC42BPA, NKX1-1, ADRA1D, PDXK, TRPV1, IL2RA, USP16, KPNA7, MAGI2, SEPTIN9, FAM90A26, LRMDA, TRIM23, LRRC30, P2RX4, SMARCAL1, CYB5D1, FAT1, SNAP23, LMX1A, DNAH5, CCND1, TMEM255B, ZNF500, MYOF, MMD, CKAP4, STUM, CDH8, PDZD2, BEGAIN, GAL3ST1, ARHGEF18, OR7C2, SMAD1, NEUROD6, CHGA, STEAP2, ARHGEF3, SLC6A9, RPL23, KCNB2, AGT, STIM1, INS-IGF2, TFAP2C, TPMT, ARHGAP8, CHST3, WAPL, GLRX3, RBM26, TSC22D2, CDH15, FSTL5, ELP1, DPF3, NAV2, DOCK8, PSAT1, LIN54, TMEM242, DCSTAMP

Column: CTM2-12-e990-s009.xlsx-neonetal_AMA_related_DMRs-Unnamed_10
Caption: in SINEs (37.4%–43.4%), LTRs (11.4%–19.9%), LINEs (10.7%–16.1%), as well as CpG islands (4.7%–7.8%) (Figure **S4**)  Supporting Information  Click here for additional data file
Genes (290): ACSF3, PPP1R12B, ATP6V1C1, VAV2, ITPR3, SLC7A7, VIPR2, NBPF11, TPMT, ODF1, SMIM31, PTK2, TXNRD1, PFKFB3, ARHGEF3, CRYAB, SUFU, FAM222A, RIBC2, ZNG1B, NBPF12, CNNM2, MAP3K10, DEPTOR, KIF5B, MAEA, SHISAL1, KLK10, DOP1B, GLI3, POLRMT, ASRGL1, TMEM209, LHX6, TRPV1, BLOC1S5, CTDP1, MYO1G, IL10RB, LRRC15, FBXW10B, IQSEC1, PCARE, NCF2, FOXL1, PDZD2, RNF168, TBATA, CENPA, SCARB1, KAZN, APBA2, ZNF638, TNFRSF9, RBM43, ARMH3, ZNF468, ADAP1, PRDX1, CHD5, RALGPS1, SEMA4F, SLC14A1, RFPL3, MYL5, LZTS3, PLA2G4C, SDK2, MCOLN2, ZNF407, RGS7, OR2V1, CCDC6, CFAP299, MOSPD3, HLA-DPA1, GRAMD4, RNF144A, RB1, BTNL9, SLCO4A1, ACAP3, COL5A1, HCN1, PHLDA1, CPN2, PRRT1B, CSMD3, TGIF1, ASB7, PTGDR, SLC25A37, EIPR1, ZMYND15, TJP1, SLITRK6, SERPINB6, FAM90A26, MIPEP, RPL23, ZNF536, PTPRD, TMPRSS2, PRTG, LRRC17, CD82, CRACR2A, GREB1L, ENPP6, DOCK9, DYSF, DYNC2H1, GOT1, GNA11, MRPL42, RBMS3, VGLL2, BICD1, RBM26, PITRM1, UBE2D4, GLT1D1, OTOS, CERS4, ABCC6, TP53TG5, EEF1AKMT2, KLHL29, NPAS3, CITED4, SPMAP2L, EMILIN2, ANAPC4, IYD, FREM1, CELSR1, SSUH2, MOAP1, PSAT1, PSAP, USP16, MOB2, TERF1, LRRTM3, CCDC196, KCNQ3, PTGDS, AKIRIN2, SAMD5, USP36, MRPS35, ZNF565, CLIP2, FNBP4, SYNE1, CFAP74, FOXN4, ARSG, RPS6KA5, ADARB2, PKIB, KLHL31, CACNA1A, MEAF6, TMEM184C, NOX3, CENPC, GREB1, OLFM1, TAF1L, CIMIP2B, PEX14, TTC3, HIVEP3, PRORP, ZDHHC11, CYP4A22, DUSP8, OR13G1, SEL1L2, MYDGF, KCNU1, PFDN4, SLITRK1, TMPRSS4, TINCR, LMX1B, TSHZ2, USP12, ITGB3, SLC28A3, PRKCZ, NMT2, LZTR1, BCAS3, GPM6A, PIWIL1, CHST15, F13A1, PRKN, MAN2A1, TFR2, COL6A1, STUM, ST6GAL1, TOX2, PINK1, LRATD2, CDC42BPB, TAFA5, ATP11A, STAU2, LAPTM5, GRB10, MAP3K2, HAAO, IDO2, AIF1L, NKX1-1, SDK1, FAM53A, GOLGA6L4, SOCS2, DIP2A, KIF21A, VAT1L, MAGI2, TXN, TTC21A, ACSBG1, GNG13, MEPE, EPHA2, ARHGEF18, RTTN, CENPF, SYK, SPRED2, MED16, INAVA, VRK3, CTSD, ANXA5, SLCO3A1, LGI2, SEMA3C, RMP64, FAAP24, SERBP1, RAB6D, SLC25A47, HDAC9, NRBP2, DMAC2L, PIGH, SIRAL2, PCSK5, POU3F2, PTPRG, USP6NL, PDXK, SPATA13, MYCT1, RNF212B, AQP12B, GDAP2, OLFM3, PCSK6, CANX, CCKBR, URGCP, LRRC8D, SLC6A6, TBC1D3B, EIF3A, MMD, B4GALNT4, ITGA2B, ZAN, LDLRAD3, NCS1, DNAH17, CFAP46, MYO7B, SRP54, LOC124900467, IFI27L1, CYB5D1, ZNF229, MROH6

Column: CTM2-12-e990-s009.xlsx-neonetal_AMA_related_DMRs-Unnamed_11
Caption: in SINEs (37.4%–43.4%), LTRs (11.4%–19.9%), LINEs (10.7%–16.1%), as well as CpG islands (4.7%–7.8%) (Figure **S4**)  Supporting Information  Click here for additional data file
Genes (290): CYB5D1, MMD, ZMYND15, EMILIN2, STUM, TMPRSS4, LRRTM3, MCOLN2, RPL23, GLI3, MYCT1, ZDHHC11, SERPINB6, KIF5B, ASRGL1, EEF1AKMT2, LDLRAD3, SUFU, ZNF536, GDAP2, TSHZ2, PPP1R12B, ITGB3, LHX6, CACNA1A, LRRC8D, TJP1, GNG13, SDK2, SMIM31, TAFA5, DYNC2H1, DOCK9, TP53TG5, TNFRSF9, POLRMT, APBA2, ANAPC4, COL6A1, CCKBR, TXNRD1, RNF168, CFAP46, GREB1L, MIPEP, ABCC6, PHLDA1, RMP64, SLITRK1, PTK2, SLCO3A1, GPM6A, TTC21A, PFDN4, SSUH2, PTGDS, LAPTM5, TTC3, ZNF638, ZNF407, KCNU1, PINK1, CTDP1, GRB10, FAAP24, HAAO, SAMD5, PIGH, IDO2, PCARE, FAM53A, PRORP, RAB6D, EPHA2, VRK3, SHISAL1, SERBP1, PIWIL1, MEAF6, SYNE1, IFI27L1, LZTR1, ITGA2B, TAF1L, TGIF1, NCF2, MYDGF, NOX3, NPAS3, PTGDR, BTNL9, IYD, CDC42BPB, PDZD2, ACSF3, DOP1B, OTOS, PRTG, GNA11, KLHL31, SLITRK6, NBPF11, TMEM209, URGCP, CLIP2, BCAS3, RIBC2, SRP54, FBXW10B, PCSK6, RGS7, ADARB2, RBM26, PRKN, PCSK5, MRPL42, PFKFB3, SEL1L2, OLFM1, FREM1, MAEA, CENPC, SPATA13, MYL5, CERS4, STAU2, HDAC9, NBPF12, CELSR1, POU5F1B, EIPR1, RNF144A, CITED4, DYSF, ATP11A, TBC1D3B, SLC6A6, ARHGEF18, CENPF, ZNF565, AKIRIN2, NCS1, CPN2, USP12, KAZN, PRKCZ, RTTN, SEMA4F, LGI2, HLA-DPA1, VAV2, USP6NL, UBE2D4, MROH6, SEMA3C, ZNG1B, DUSP8, SCARB1, POU3F2, CFAP74, USP36, LRATD2, CHST15, ENPP6, CYP4A22, BLOC1S5, VAT1L, FOXN4, CRYAB, ODF1, ACSBG1, MOSPD3, GLT1D1, ATP6V1C1, NRBP2, COL5A1, AIF1L, RNF212B, MAGI2, CNNM2, SLC14A1, ARHGEF3, RBM43, MEPE, SLC7A7, PTPRD, IL10RB, LRRC15, PSAT1, CENPA, MRPS35, B4GALNT4, PRDX1, SYK, RB1, PEX14, OLFM3, FOXL1, DMAC2L, RFPL3, HCN1, MOAP1, MOB2, KLHL29, CCDC196, VGLL2, INAVA, RBMS3, SLC25A37, IQSEC1, CFAP299, CCDC6, RALGPS1, TBATA, ITPR3, TINCR, TERF1, CIMIP2B, NKX1-1, ARSG, MED16, USP16, DIP2A, MYO1G, SPMAP2L, TMEM184C, CRACR2A, CANX, ZNF229, VIPR2, CSMD3, FNBP4, PITRM1, CTSD, SPRED2, GRAMD4, ZAN, TRPV1, ASB7, NMT2, TOX2, PKIB, DEPTOR, SLC28A3, MAP3K2, SOCS2, PSAP, PDXK, TXN, GREB1, ST6GAL1, ACAP3, EIF3A, CD82, TMPRSS2, KLK10, MAN2A1, MYO7B, GOLGA6L4, OR2V1, LMX1B, GOT1, SLCO4A1, TFR2, FAM222A, AQP12B, OR13G1, TPMT, CHD5, LRRC17, PRRT1B, ADAP1, DNAH17, SLC25A47, SDK1, KCNQ3, RPS6KA5, FAM90A26, KIF21A, F13A1, HIVEP3, ANXA5, LZTS3, BICD1, PLA2G4C, SIRAL2, MAP3K10, PTPRG, ARMH3, ZNF468
